Paper: PMC6556873
Gene lists read by software from the paper's tables and supplementary files (Rummagene). Names were converted to human gene symbols, whatever the organism studied; row order is not kept.

Column: ja9b02822.nxml--protein
Caption: We screened our library against a diverse panel of 10 cysteine-containing proteins (**Table 1**)  Panel of Protein Targets for ScreeningQSOX1PCAFPBPR504CK-RasG12CUSP8NNMTOTUB2NUDT7NV3CPBSA
Genes (7): KRAS NNMT KAT2B NUDT7 QSOX1 OTUB2 USP8
